Paper: PMC4372334
Gene lists read by software from the paper's tables and supplementary files (Rummagene). Names were converted to human gene symbols, whatever the organism studied; row order is not kept.

Column: pone.0119380.s008.docx-0-ID
Caption: to infectious disease that might affect the frequency of genes involved in immune response (**S2 Table**)  Genes related to immune response in genomic regions under selection (|iHS|>3).(DOCX)  Click here for additional data file
Genes (11): ARF6, GNG5, GRK4, IL12RB1, PAK6, PIK3R2, PRKACB, RASGRP1, SOS2, SYK, TNFRSF19
